Paper: PMC8702110
Source: Rummagene, which extracts columns of genes from supplementary tables. Genes are given as human symbols even where the study used another organism, and not in the table's order.

Column: genes-12-01904.nxml--Target
Caption: genes including PRAP1, RAMP1 and TMEM54 were consistent with the data obtained from RNA-seq (**Table 4**)  The top 5 upregulated and top 4 downregulated DEGs in the lens fibre cells of the posterior subcapsular congenital cataract patientsAPOETSPAN12PRSS35ASS1SULF1METRNPRAP1RAMP1TMEM54
Genes (20): SULF1 ASS1 METRN CRYBB1 HBA2 TSPAN12 HBB CRYGC TMEM54 CRYBA1 RAMP1 CRYGA HBG2 PRAP1 APOE CRYGB S100A9 HBA1 PRSS35 GAPDH

Column: genes-12-01904.nxml--Symbol
Genes (9): RAMP1 TSPAN12 PRSS35 APOE PRAP1 METRN SULF1 TMEM54 ASS1
